Paper: PMC5364632
Source: Rummagene, which extracts columns of genes from supplementary tables. Genes are given as human symbols even where the study used another organism, and not in the table's order.

Column: 12864_2017_3644_MOESM2_ESM.xlsx-Table_S11-Unnamed_5
Caption: rate of egg production (HP) chickens were categorized according to their egg number at **2**  The main reproductive traits of the selected LP and HP samples. Table S2. Primer sequences for real-time PCR validation and SNP detection. Table S3. Overview of miRNA-seq data of all samples. Table S4. Identities of various RNA sequences in pituitary and hypothalamic tissues. Table S5. Expression profile of known miRNAs in pituitary and hypothalamic tissues of low- and high-rate egg production chickens. Table S6. Novel miRNAs expressed in pituitary and hypothalamus tissues of low- and high-rate egg production chickens. Table S7. The distribution of miRNA pairs in pituitary and hypothalamic tissues. Table S8. Differentially expressed miRNAs between low- and high-rate egg production chickens in pituitary and hypothalamic tissues. Table S9. The prediction of the differentially expressed miRNA targets in pituitary and hypothalamic tissues. Table S10. GO and KEGG pathway annotations for the miRNA targets in pituitary and hypothalamic tissues. Table S11. miRNAs and their predicted target genes involved in the regulation processes of reproduction. Table S12. Differentially expressed genes between low- and high-rate egg production chickens in pituitary and hypothalamic tissues. Table S13. The predicted miRNA-target pairs that are differentially and reciprocally expressed in pituitary and hypothalamic tissues. Table S14. The haplotype distribution and sequence variations in the selected miRNA precursors. (XLSX 1731 kb)
Genes (168): ACTB ACTG1 ACVR1 ACVR2A ADRA1D AKT3 ANAPC10 ANAPC7 ATF2 ATP1B1 ATP2A2 ATP2A3 ATP2B1 BMP7 BTRC CALB1 CAMK1D CAMKK1 CAMKK2 CASP3 CCNE1 CDC23 CDC27 CDC42 CLOCK CLTA COMT CREB1 CREB3L1 CREB3L2 CREB5 CRKL CUL1 CYP2D6 CYP51A1 CYP7B1 DNM1 DUSP10 DUSP14 DUSP22 DUSP8 E2F5 EDNRB EEF2 ELK4 ESR1 F2R FBXW11 FDFT1 FGFR4 FLNB FSHB GNA11 GNA12 GNAS GNB4 GNG10 GRIN2A GSK3B GUCY1A1 GUCY1A2 HRH1 HSD17B2 ID2 IFNG IL1R2 ITPKA KCNJ2 KCNJ6 KIF5B KIF5C KL KRAS LAMTOR3 LEFTY2 LIPA MAOA MAOB MAP2K1 MAP2K3 MAP3K1 MAP3K13 MAP3K14 MAP3K2 MAP3K3 MAP3K4 MAP3K7 MAPK10 MAPK13 MAPK14 MAPK8 MAPK9 MAPKAPK2 MECOM MKNK1 MSMO1 NF1 NFATC1 NFATC2 NLK NOS1 NPR2 NRAS P2RX4 P2RX7 PAK1 PAK2 PDE3A PDGFB PGR PHKA1 PHKA2 PIK3CB PIK3R1 PLCB4 PLCD1 PLD1 PLN PPIF PPM1A PPM1B PPP1CB PPP2CA PPP2R2D PPP2R3A PPP2R5A PPP2R5C PPP3R1 PRKAA1 PRKAA2 PRKAB2 PRKACB PRKCA PRKX PTGS2 PTPRR RAP1B RASA2 RASGRF2 RPS6KA3 RPS6KA6 RPS6KB1 RRAS2 RYR2 SC5D SKP1 SLC25A4 SMC1B SMURF1 SMURF2 SOAT1 SOS1 SOS2 SRC SRD5A1 STK4 STS TAB2 TAOK1 TAOK3 TGFB3 THBS1 VDAC1 YWHAB YWHAG YWHAH YWHAQ YWHAZ

Column: 12864_2017_3644_MOESM2_ESM.xlsx-Table_S12-Unnamed_2
Genes (821): ABCA12 ABCD3 ABHD8 ABI3BP ABLIM3 ACBD7 ACOT13 ACSBG1 ACTB ACTG1 ACTN4 ADAMTS18 ADAMTS2 ADAMTS8 ADAP1 ADARB2 ADGRL4 ADIPOQ ADRA1D AEN AFAP1L1 AGAP3 AGBL2 AGFG1 AGMO AGR2 AGTRAP AIF1L AIFM2 AK5 ALDH18A1 ALDOC AMER1 ANGPTL4 ANLN ANO1 AOX1 APBB1 APC2 APOA1 APOD APOLD1 AQP3 ARHGAP44 ARHGEF4 ARIH2 ARRDC3 ARSA ARX ASAP2 ASB7 ASPG ASPHD2 ATG4C ATOX1 ATP10A ATP13A4 ATP2A3 ATP5F1D ATP7A ATP7B ATP8B2 ATRX AURKA AZIN2 B3GNT7 B4GALT4 BAAT BAIAP2L1 BARX1 BAZ2A BBS9 BCAN BHLHE23 BIRC6 BLTP1 BMP3 BPIFB3 BRD2 BTBD17 BTBD3 BTBD6 BTF3L4 BUD31 C1QA C1QB C1QTNF1 C2CD4C C3AR1 C7 CA13 CA2 CA8 CA9 CACNA1E CACNA2D1 CACNG3 CACTIN CALB1 CASP6 CBY2 CCAR1 CCDC141 CCDC15 CCDC18 CCDC3 CCDC80 CCL4 CCM2L CCN2 CCNA1 CCNG1 CCNG2 CDC42BPB CDH13 CDH3 CDK18 CDK5R2 CDK5RAP3 CEBPB CELF3 CELSR2 CENPU CENPW CERS1 CFAP58 CFAP65 CHAC1 CHCHD10 CHGB CHKA CHMP4B CHST1 CIDEA CKMT1A CLDN19 CLEC19A CLEC3A CLEC3B CLPTM1L CLTA CLVS1 CMPK2 CNEP1R1 CNOT6 CNOT8 CNPY3 CNTFR COL14A1 COL17A1 COL28A1 COL4A5 COL8A1 COQ4 COX6C COX7C COXFA4L3 CPA6 CPEB4 CPXM2 CRB2 CREM CRHR1 CRISPLD1 CRISPLD2 CRYAB CRYM CSDC2 CSF3R CSMD1 CSMD2 CSPG5 CSRNP1 CSRP2 CST3 CTNNAL1 CTSE CTSK CTXN1 CXXC5 CYP24A1 CYP2D6 CYRIB CYTL1 DBN1 DBNDD2 DBT DCAF7 DCDC2 DCP2 DCTN2 DDHD2 DHX30 DKK3 DLGAP4 DLL1 DLL4 DNAH3 DNAJA4 DNAJC18 DNAJC19 DNAJC28 DNMT3A DOK4 DPP4 DRAXIN DRC1 DRD3 DSCC1 DTX4 DUSP1 DUSP10 DUSP14 DUSP16 DUSP4 DUSP5 DUSP6 DYDC1 DYNLL2 ECE2 ECRG4 EDA2R EDNRB EEF1B2 EEF2 EFEMP1 EFHD1 EGFL6 EGR4 EIF2B3 ELAVL4 ELFN2 ELOVL3 EML4 EMX2 ENO2 EPB41L2 EPDR1 EPHA7 EPN3 EPS15 ERCC6L ERO1A ESM1 ESR2 EWSR1 EXT2 FAF2 FAM107A FAM131A FAM181B FAM43A FAM91A1 FANCC FAP FBN3 FBP1 FBXO32 FCHSD1 FGF13 FGF16 FGFRL1 FHL1 FKBP3 FNBP4 FOLR1 FOS FOXL2 FREM1 FSCN1 FST FTO GABARAPL1 GABRR3 GADD45A GALNT1 GAPDH GCH1 GEM GFAP GFRA2 GFRA4 GHITM GINS2 GLDC GLUL GNB1 GOT1 GPC3 GPR12 GPR139 GPRIN1 GPX2 GREB1 GRIK1 GRIK4 GRIN2C GRTP1 GSG1 GSTA3 GSTT1 GTF2H5 GUF1 GYG2 H2AZ2 HARBI1 HCLS1 HDAC9 HDHD3 HEMK1 HEPACAM HERPUD1 HEYL HHATL HHLA2 HIC1 HID1 HIGD1A HM13 HMCN1 HNRNPDL HNRNPM HNRNPU HOATZ HP1BP3 HS3ST1 HS3ST2 HS6ST2 HSP90B1 HSPA5 HSPB8 HTR1E HTRA1 HTRA2 HTRA3 HYAL3 HYCC1 IER5 IGFALS IGFBP7 IHH IKZF5 IL17RD IL33R IL34 INHBA INSRR INSYN1 IQGAP2 IRF8 ITGA6 ITGA8 ITGA9 ITGAV ITGB8 JAK2 JPH2 KCNC4 KCND2 KCNG2 KCNIP2 KCTD8 KDM4B KIAA1958 KIF1A KIF21B KIF5B KLB KLHDC2 KLHDC8B KPNA2 KREMEN1 KRT80 LAMA1 LAMA2 LAMA5 LAMB2 LAMP1 LAMTOR3 LAPTM4B LCAT LDHA LECT2 LEPROT LHX2 LIPG LMAN1 LNPEP LONRF2 LOX LOXL3 LPAR1 LPGAT1 LPIN1 LPL LRIT1 LRP1 LRRC7 LRRN1 LRRN2 LYPD6B M6PR MADCAM1 MAFF MAN2A2 MAP1LC3B MAP2K3 MAP3K12 MAP3K15 MAP4 MAP7D1 MAPKAPK2 MAPT MARCKSL1 MARCO MAT1A MBP MCC MCM3 MCOLN1 MDFIC MEF2C MEGF10 MELTF MFSD11 MFSD2A MGP MGST2 MMP7 MMRN1 MPEG1 MPP2 MRAP2 MRPL17 MRPL20 MRPL46 MRPL51 MS4A15 MSLN MST1 MT-CO1 MT-ND1 MTCL2 MTM1 MTSS2 MUC16 MX1 MXI1 MYCN MYLIP MYO1F N4BP3 NAA38 NACAD NADK2 NANOS1 NAPRT NBEAL1 NBEAL2 NCEH1 NCF1 NDST3 NDUFAF6 NDUFS7 NDUFS8 NEDD4L NEFL NEFM NEK3 NENF NEU4 NFATC2 NFIL3 NFKBIE NFKBIZ NGEF NLGN3 NPC2 NPR2 NPTX1 NPY NR2F6 NRARP NT5C3A NT5DC3 NTMT1 OGDH OLFM4 OLFML3 OLIG2 OPRL1 OSBP2 OSBPL2 OSGIN1 OTUD7A OTX2 OVCA2 OVCH2 P3H1 P4HA3 PACS2 PACSIN1 PAF1 PAIP2 PAPLN PAQR7 PARM1 PARVB PCBD1 PCBP3 PCDH12 PCDH15 PCDH8 PCOLCE2 PCP4 PCYT2 PDE6D PDE8B PDK4 PDP2 PECAM1 PEMT PENK PER3 PFKFB3 PGF PHACTR3 PIM3 PITX3 PLD1 PLEK2 PLEKHM1 PLEKHS1 PLRG1 PLSCR5 PLXNA2 PMP22 POFUT3 POLD2 PPA1 PPA2 PPP1R17 PPP1R1C PPP1R3B PPRC1 PRDM16 PRDX1 PRDX4 PROK2 PRPF19 PRPF39 PRPS2 PRSS12 PRSS23 PSAT1 PSCA PSMA2 PSMA3 PSMA5 PSMB7 PSMD3 PTGDS PTGER3 PTPDC1 PTPN9 PTPRN PTPRZ1 PXDC1 PYGB QPCT QSOX1 R3HDML RAB14 RAB30 RABGGTB RABIF RAI2 RAP1GAP RAP1GAP2 RAP2B RAPGEF5 RASGEF1B RASL11B RBM43 RBP5 RCAN2 RCN2 RELN RETREG2 RFWD3 RGCC RGMB RGS1 RGS2 RGS8 RHPN1 RILPL1 RIPK4 RND3 RPGR RPL12 RPL13 RPL15 RPL19 RPL21 RPL22 RPL27A RPL32 RPL38 RPL6 RPL7A RPL7L1 RPL8 RPL9 RPLP0 RPRD2 RPS10 RPS16 RPS7 RTN4R RXRA S100B SAMD11 SAP30 SAR1A SAT1 SCAMP2 SCCPDH SCHIP1 SDC1 SDF2 SDK2 SDR9C7 SEC14L5 SEC22B SEMA3F SEMA4B SEMA6B SERINC2 SERPINE2 SESN1 SEZ6L SH2B2 SH3TC1 SHISA3 SHOX2 SHQ1 SIGIRR SIX1 SIX6 SKA2 SLC13A5 SLC24A3 SLC25A28 SLC27A1 SLC2A4RG SLC35B1 SLC39A10 SLC48A1 SLC4A8 SLC52A3 SLC5A11 SLC6A15 SLC6A17 SLC6A2 SLC6A9 SLC7A3 SLC7A5 SMAD6 SMIM12 SNTA1 SNTN SNU13 SOD3 SOX8 SPACA1 SPATA18 SPINK7 SPOCK2 SPON1 SPOPL SPR SPRY1 SPTAN1 SQSTM1 SRFBP1 SRSF1 SSR1 SSR2 SSTR2 ST6GALNAC2 ST8SIA2 STAC STARD5 STAT3 STC1 STC2 STEAP2 STK32B STK32C STOM STRA6 SUB1 SUGT1 SUV39H1 SV2A SVIL SYN2 SYPL2 TAAR1 TACC3 TAF3 TAFA1 TAFA4 TAGLN3 TARBP1 TBX2 TBX3 TCERG1L TCF12 TECTB TENT5A TENT5B TENT5C TESK1 TF TFPI TFPI2 TGFA THBS2 THSD7A TIGD3 TIPARP TLCD2 TLL2 TM9SF3 TMC5 TMCC2 TMED4 TMEM100 TMEM161B TMEM164 TMEM200A TMEM209 TMEM214 TMEM47 TMEM53 TMPRSS4 TNFAIP2 TNFAIP3 TNK2 TNS3 TPD52L1 TPPP3 TPRG1L TPRN TRA2B TRAF4 TRIM3 TRIM35 TRIM9 TRMT9B TSC22D1 TSC22D3 TSHB TSKU TSPAN1 TSPO2 TTC39A TTPA TUBB3 TUBB4B TVP23B TXN TYMS UBA7 UBE3A UBL3 UBN1 UCK2 UHRF1 ULK2 USP43 USP45 USPL1 VAPB VAV3 VCPIP1 VSTM2L VWA1 VWA5B2 WDPCP WDR17 WDR91 WFDC1 WIF1 WIPF2 WIPI2 WNT4 WNT6 WNT9A WSB2 WSCD2 XBP1 XPO4 XPO5 YTHDC1 YWHAG YWHAQ ZBBX ZC3H14 ZIC2 ZNF319 ZNF335 ZNF366 ZNF385C ZNF593 ZNF740 ZNFX1 ZP1 ZWILCH

Column: 12864_2017_3644_MOESM2_ESM.xlsx-Table_S13-Unnamed_7
Genes (91): ADAMTS2 ADAP1 AGMO ARHGEF4 ATP2A3 BTBD3 BTF3L4 C7 CALB1 CCDC3 CELF3 CMPK2 CNEP1R1 CNOT6 CRB2 CREM CRYM CSRNP1 CSRP2 CXXC5 CYRIB DBNDD2 DCAF7 DCP2 DDHD2 DLL4 DUSP10 EEF2 EGR4 ELFN2 GYG2 HDAC9 IHH IKZF5 IL33R ITGA8 ITGA9 KCTD8 LDHA LMAN1 LYPD6B MAP2K3 MAPKAPK2 MBP MDFIC MFSD11 NBEAL1 NDST3 NEDD4L NFKBIZ NT5DC3 NTMT1 OPRL1 OTX2 PARM1 PARVB PIM3 PLXNA2 PMP22 PPP1R3B PSAT1 RAB14 RAB30 RAP2B RASGEF1B RFWD3 RGS8 RILPL1 SHISA3 SLC4A8 SPOPL SPR STC1 STEAP2 TAAR1 TCF12 THSD7A TM9SF3 TMEM100 TMEM161B TMEM47 TNFAIP2 TSC22D1 TSKU TTC39A VAPB VWA1 WFDC1 WIF1 ZNF366 ZWILCH
